Paper: PMC11405054 (part 1 of 3)
Source: Rummagene, which extracts columns of genes from supplementary tables. Genes are given as human symbols even where the study used another organism, and not in the table's order.

Column: jci-134-174598-s224.xlsx-A_Fibroblasts_All_DE-Up-Regulated_Genes_in_All_Fibroblasts_ILD_Explants_vs_Donors
Genes (492): OST4, CFH, ATP5F1E, SERPINE2, NPC2, ENAH, LMNA, JUND, RHOC, ELOC, MT-ND4, NBL1, MT-CO1, COL3A1, LGALS1, SPATS2L, HSPB6, ANXA1, HLA-C, SOX4, MMP11, MT-ND5, ITIH5, TENT5A, TUBA1C, COPS9, LIMS1, SSR4, CRABP2, HNRNPA1, HSP90AB1, PLAUR, NR4A1, CAPZB, ATP5PF, MT1M, LHFPL6, IGFBP3, HSPB1, GAPDH, SELENOW, CAV1, BHLHE40, LGALS3, COL5A1, CRIP2, CLEC11A, CXCL14, FBN1, COL4A2, BEX3, DPT, FRMD6, CD248, SCGB1A1, COL6A1, ABL2, UQCR11, PLTP, GUK1, PFDN2, GABARAP, HSP90B1, ITGAV, RHOBTB3, RARRES1, TIMP1, SEC61G, C11orf96, RPL17, BAG3, MORF4L1, TAGLN, PRRX1, HTRA1, ARF4, CFI, IFI27, NUCB2, RPS10, FSTL1, MEDAG, TPM4, HSPD1, SPARC, OAZ1, IER3, CTSK, TCF4, YWHAG, TNFRSF12A, SLC25A5, FBLN2, PRDX5, CDH11, ASPN, S100A6, KDELR2, SKP1, CTSL, TXN, DPYSL3, SPSB1, NDUFS5, CALM2, PLAC9, OAF, COL15A1, ATP5ME, MYL6, DNAJA1, CLMP, CCDC80, CYBA, GLIPR1, ATP5MF, H3-3A, TYMP, STK17A, MT-CYB, SULF1, GPRC5A, TCEAL9, FN1, BASP1, TNFAIP6, COL8A1, HSPH1, DNAJB1, RHOA, NR4A3, PDE4D, CD99, FAM107B, MXRA8, YWHAZ, THBS2, RBM25, STEAP2, CAVIN3, CXCL1, TNFAIP3, LTBP2, NUCLEOLIN, FOSB, COMP, TUBB, PTMA, TUBB6, COL1A2, MCL1, SEPTIN11, ICAM1, PCOLCE, MICOS10, MAP1B, TUBB2A, YBX3, SFRP4, CXCL12, PTGDS, TPT1, STEAP1, CD55, CALR, HLA-A, TWIST1, PRDX1, FGF7, PRDX2, SH3PXD2A, IFITM2, ARLN, ZEB1, HCFC1R1, NNMT, CTSB, COL5A2, EEF1A1, ARID5B, IFITM3, EFEMP2, COL1A1, MAT2A, CERCAM, OSTC, DIO2, ALDH1A3, FGFR1, NME2, THBS1, YWHAQ, NUDT4, PAPPA, MRC2, ANGPTL4, CD81, IGFBP7, NDUFB2, ITGB1, PDPN, MFAP4, CD63, THY1, HAS1, POMP, PLPP1, RUNX1, TNFRSF1A, MMP2, ANK2, LXN, CCND2, ECM1, GABARAPL2, IL32, ATP6V0E1, TAGLN2, LRRC17, HAS2, SEC61B, NICOL1, LTBP1, EIF5, YWHAB, SELENOH, NDUFA13, DAB2, A2M, ANXA2, CCL19, RTL8C, CALD1, VCAN, SQSTM1, TGFBI, VMP1, PHLDA3, SUB1, DUSP1, LMO4, MT2A, DDX21, CD9, PKM, ACTA2, ATP5MJ, PHLDA2, MT-ND6, LY6E, ATP5MG, HSPA1B, CTHRC1, STAT3, COL12A1, CDKN1A, ERRFI1, IGFBP4, MYL9, TMEM176A, ISLR, VEGFA, HSPA8, CAVIN1, IL6ST, SGK1, FST, HSP90AA1, NFATC2, CRISPLD2, PRSS23, TAX1BP3, SH3BGRL3, SFPQ, CST3, MDK, TMEM258, COL18A1, INHBA, CTSC, RGS16, GPX1, GEM, TPPP3, PPIC, CFL1, SUMO2, SELENOM, B4GALT1, HLA-B, NAMPT, IFI16, MYADM, TPM2, ENC1, UGDH, TUBA1B, BMP5, AEBP1, SERTAD1, SERPINE1, FOS, TSHZ2, CCL2, COL4A1, SSPN, IGFBP2, CCL13, IFITM1, CSGALNACT2, MT-ATP6, SAT1, ELOB, HMGN1, HSPA1A, FILIP1L, BGN, MT-ATP8, PPP1CC, BSG, EMP1, APP, RAB31, TMEM176B, PPIA, HIF1A, RBMS1, EMP3, TIMP2, ATOX1, SPON1, C3, CYP1B1, FTL, EIF4G2, GADD45A, CALM1, PPIB, CNN3, HTRA3, ARPC2, MT1E, PENK, CDC42, DYNLL1, OGN, F2R, SRP14, COX6C, S100A16, ACSL4, YBX1, CSNK1A1, GPNMB, COL10A1, GFPT2, TPI1, SPTSSA, POLR2L, HSBP1, ATP5MC3, PHPT1, EIF3J, CCDC85B, LUM, UGCG, ATF3, ATP6V1G1, PDIA3, PCBP1, APOE, HSPA5, S100A10, RAC1, RRBP1, TM4SF1, CXCL3, SERF2, COL14A1, B2M, DDX5, FTH1, C1S, UAP1, POSTN, NFE2L2, PTMS, FAP, SCGB3A1, EID1, ACTB, TRIR, MXRA5, PLAU, CHCHD2, IGFBP5, HMGB1, HNRNPA2B1, ATP1B3, UBC, CREM, SERBP1, PDLIM4, COL6A3, MT-ND4L, ITGBL1, SFRP2, RCN3, GNG11, CD74, SEC31A, S100A4, TCIM, GAS7, SOD2, ENTPD1, IFI27L2, PLXDC2, SELENOF, FHL2, ANTXR1, MT-CO3, VIM, SERPINH1, TNXB, CHN1, CXCL8, PDLIM3, MFAP2, ALDOA, FBLN1, HNRNPAB, H3-3B, HSPA6, EGR1, TUBA1A, PFN1, NFKBIA, LDHA, MOXD1, MGP, SERPINF1, RPS4Y1, PMEPA1, PLA2G2A, FKBP1A, SELENOK, TMSB10, UBL5, COL6A2, CRIP1, KLF6, MT1A, S100A13, IGF1, PHLDA1, ANGPTL2, PDLIM7, LIMA1, CXCL2, RCN1, AHR, MT1X, CD44, HSPE1, RAN, RACK1, ARPC1B, MIF, CD59, KLF4, MMP19, TUBB4B, S100A11, PLAAT4, CALU, IL1R1, LGALS3BP, MT-CO2, ZFP36L1, CCL11, LITAF, SELENOS, TTC3, ANXA5, UBB, TNC, UQCRQ, FUS, PTX3, SPON2, WWTR1

Column: jci-134-174598-s224.xlsx-A_Fibroblasts_All_DE-Down-Regulated_Genes_in_All_Fibroblasts_ILD_Explants_vs_Donors
Genes (111): CCN5, NPNT, TRIR, ALDH1A1, ATP5F1E, CRIM1, LIMCH1, NOP53, NUPR1, PTGIR, DEPP1, GLUL, SFTPA1, INMT, SCN7A, SUN2, SEPTIN4, FBLN5, SLIT2, ADH1B, APOD, KANK3, SELENOM, NDRG2, ADIRF, SELENOW, MPST, PPP1R14A, TCEAL4, PRELP, ELOB, CES1, ZBTB16, NEDD9, SOCS3, ID2, ATP5PF, ALDH6A1, CCN1, ECHDC3, QSOX1, AASS, GPC3, CHPT1, SOD3, RGCC, CDH13, RACK1, GADD45B, PIK3R1, LMCD1, TXNIP, SLPI, PPM1K, VEGFD, IER2, CCBE1, MACF1, FGFR4, LPL, CYP4B1, ANGPT1, GPM6B, CA3, SERPING1, GDF10, HIF3A, SFTPA2, ATP5MG, FBP1, LBH, GPX3, IGSF10, DCXR, ATP5F1D, NKD1, SVEP1, ADM, CITED2, GALNT15, MFGE8, MYH10, SPINT2, MAL, FMO2, CAVIN1, CCN2, NEXN, SLC40A1, SFTPC, IGFBP6, FIBIN, ADARB1, CKB, ABCA6, ATP5MC2, CD14, TIMP4, SAA1, CD302, TCF21, MAOA, CRYAB, TMT1A, PLEKHH2, RAPGEF5, AOC3, ATP5ME, MAMDC2, SELENOP, USP53

Column: jci-134-174598-s224.xlsx-A_Fibroblasts_All_DE-Up-Regulated_Genes_in_All_Fibroblasts_Control_Biopsies_vs_Donors
Genes (493): BTG1, TCEAL9, TIMP1, MCL1, PRDX1, MFAP4, FGF7, PHPT1, GABARAPL2, FUS, SH3PXD2A, SPATS2L, POSTN, APCDD1, BMP5, FTL, SPARC, CRABP2, AHNAK, TRIR, YWHAQ, MXRA8, CD9, PLXDC2, MT-ND2, DNAJB1, LTBP1, PALLD, PKM, ITGB1, LRP1, HSP90AB1, LITAF, MICOS10, SELENOF, PLAC9, DPYSL3, EMP3, ENAH, TUBB4B, TXN, OSTC, NR4A1, AHR, ID4, LGALS3, A2M, UBB, MSRB2, MRC2, MT-CYB, FOS, ATP5F1E, TIMP2, PDLIM3, SRSF3, HSPH1, RPL39, TTC3, IL32, HES1, RAC1, NACA, RPLP1, CDC42, ARLN, MTDH, MAP1B, ITGA8, TMEM98, RPL41, SOD2, YWHAB, MT1E, PTMA, DEPP1, DYNLL1, FBLN1, HSPB1, S100A10, SFTPC, ANXA5, RPL24, COL5A2, PPDPF, RARRES2, IGFBP7, GPX1, S100A11, H2AZ1, CDH11, VIM, RPL37A, PTMS, HNRNPA2B1, UQCR11, APOE, OST4, CD63, MGP, PABPC1, SELENOP, LY6E, PRRX1, CAMK2N1, DCN, SUB1, RPL30, ZYX, NDUFA13, TPI1, HMGN1, HCFC1R1, HTRA1, SELENOM, MT-ND3, HSPA1B, ANXA2, ACTG1, LIMCH1, ZNF106, BEX3, CCL11, SELENOW, SUMO2, CEBPD, CALU, MT-CO1, LMO4, RPL15, CALD1, TMEM176B, CTHRC1, COL1A1, EGR1, DPYSL2, COL18A1, JUND, RPL38, EDF1, CXCL12, ITM2B, PARK7, ITGBL1, PMEPA1, RHOC, GADD45B, CCDC80, CFL1, AOPEP, MMP2, SAMD11, ARF4, GAPDH, NDUFS5, EID1, ATP5PF, PRDX2, RRBP1, COL12A1, MT-CO3, HMGN2, RPL3, NFIX, HLA-B, ZEB2, SEC62, TCF4, JUNB, MYL6, COLEC12, NPM1, UQCRB, KDELR2, PLTP, MYADM, SSPN, SSR4, S100A13, MT-ATP6, ELN, GOLIM4, CD44, CAVIN1, IRF1, OLFML3, FBN1, IGFBP4, RHOA, RPS7, PMP22, MT-ND1, DUSP1, RUNX1, COL6A3, ATP5ME, TMSB10, MYL9, NFKBIA, ALDOA, RPL12, C11orf96, CALR, RPS29, PDLIM7, ZFP36L1, LGALS1, RPL7A, NFKBIZ, RPS23, TUBA1B, TPT1, RND3, EFEMP2, SH3BGRL, LTBP2, DPT, JUN, PPIA, MORF4L1, PPIB, CALM1, GUK1, MAP1LC3B, HSBP1, TNFAIP3, COL5A1, SSC5D, PTGDS, RPS21, RPL18, ACTA2, PNRC1, HLA-A, BBLN, ATP6V1G1, SPON2, HMGB1, LRRC17, RPS26, TUBB2A, NFE2L2, PPIC, RCN3, GSTP1, C12orf57, RPL4, PIEZO2, ATF3, FCGRT, NUCKS1, IL1R1, KLF6, YBX3, RPS11, SCGB3A1, RTN4, SRP14, FKBP10, TSC22D1, SOCS3, H3-3A, RPL27, G0S2, RPL5, ACTB, YBX1, PLPP3, ATP5MG, GEM, ITIH5, ATP5MC2, TPM4, TAGLN, CLMP, SET, CYBA, OGN, TLE5, RPL13, HNRNPA0, FTH1, CCNI, MT2A, MOXD1, LAPTM4A, RPS4Y1, HSPA8, SERPINH1, OAZ1, ELOB, RPS10, KLF10, CDKN1C, SERPINF1, EMP1, SCGB1A1, TUBA1A, EIF1, CCL2, TMEM176A, TDO2, GADD45A, PFDN5, RPS3, TPM2, DNAJA1, EIF4G2, FAU, RAB13, LMNA, FAM133B, TMOD3, SEPTIN11, TPPP3, PHLDA1, ATP5IF1, TNFAIP6, TMA7, RPL6, DNAJB4, CRIP2, SOX4, LUM, TMSB4X, THY1, GNAS, CAPZB, RPS28, PCOLCE, AMD1, DDX5, RPL8, NR2F2, NFIB, NPC2, RPL19, BASP1, NFIC, IGF1, LIMS1, PPP1R15A, RPL28, ATP6V0E1, SKP1, MT-ND5, ATP5MC3, FN1, PRG4, ARPC1B, EEF1B2, YWHAZ, FBLN2, TCF21, RPS3A, UBL5, HSPA1A, IGFBP5, RSRP1, IFITM3, DST, RACK1, CTSK, S100A6, MT-ND4, GNAI2, LDHA, IER3, TSHZ2, CHCHD2, EMILIN1, EIF5, IER5L, ZFP36L2, RPL37, C1orf122, SERTAD1, ANGPTL2, ID2, RPS27A, COX4I1, RPL22, MDK, HSP90AA1, COX7C, MMP23B, COMP, HGF, VKORC1, FOSB, AEBP1, CLEC11A, COL14A1, HAS2, UBA52, ARPC2, NNMT, B2M, LGALS3BP, CALM2, NDUFB2, SERF2, DIO2, RPS12, PDLIM2, SCARB2, CD81, BSG, BRI3, RABAC1, CAV1, HSPE1, TUBB, S100A4, P4HB, MIDN, COL8A1, COX6C, H3-3B, COL1A2, ANTXR1, KLF4, ZFP36, ATP5F1D, SFRP2, ASPN, COL3A1, GUCY1A1, CFH, RAB2A, PRDX5, SAP18, BRD2, SFPQ, LBH, MFAP2, TCIM, HSPD1, VCAN, CNN3, PLPP1, NUDT4, VEGFB, NR2F1, TENT5A, HLA-C, TNC, CEBPB, RPS15A, SQSTM1, ARID5B, CD99, DDAH2, BGN, PHLDA3, RGS3, KLF2, LIMA1, ID3, SPON1, CAVIN3, MYLK, CSRP1, TAGLN2, ENC1, DSTN, UBC, KCTD12, SEC61B, INTS6, TACC1, RAB34, RPL23, RHOBTB3, TGM2, HNRNPA1, FILIP1L, RBMS1, ANXA1, SSR2, ZNF503, RPS9, PFN1, COL6A2, COX6B1, VMP1, RPS24, SFRP4, EEF1A1, MT-CO2, COL6A1, NBL1, MARCKS

Column: jci-134-174598-s224.xlsx-A_Fibroblasts_All_DE-Down-Regulated_Genes_in_All_Fibroblasts_Control_Biopsies_vs_Donors
Genes (40): ATP5MG, IGFBP6, FKBP5, CAVIN1, SELENOW, ATP5F1D, FIBIN, NOP53, SUN2, CCN5, APOD, TRIR, FMO2, MAOA, GLUL, TIMP4, RAPGEF5, HIF3A, ELOB, VEGFD, ATP5PF, CYP4B1, GPM6B, RACK1, NDRG2, SAA1, ATP5MC2, ALDH1A1, GPX3, SELENOM, ZBTB16, GALNT15, SELENOP, CA3, DEPP1, ATP5F1E, CD14, ATP5ME, PDK4, PRELP

Column: jci-134-174598-s224.xlsx-A_Fibroblasts_All_DE-Up-Regulated_Genes_in_All_Fibroblasts_Control_Biopsies_vs_Explants
Genes (490): GUCY1A1, ZEB2, SIRAL2, MT-ND1, CAMK2N1, PRDX5, ZNF503, EPHX1, PTMA, TSPAN4, PTGDS, DKK3, NDUFB7, MYL12A, C12orf57, TUBB, CCL11, DAAM1, TSC22D1, SLIT2, RPL18, HLA-B, FCGRT, TMSB10, HSPA1B, FAM89B, RPS4X, EEF1B2, EMID1, RPL21, GOLIM4, RPS7, LITAF, RPL30, DAD1, RGCC, MIDN, AOPEP, ADH1B, P4HB, LUM, RPL35A, OLFML3, NFKBIZ, RPS5, EMP2, SLC40A1, LGALS1, FILIP1L, IRF1, COX6C, RPL36AL, RPL39, COL6A3, NR2F2, VEGFB, NDUFC2, H4C3, TAGLN2, CEBPD, LAPTM4A, SFTPB, CD99, TTC3, COL14A1, HTRA1, FOS, NUCKS1, COPZ2, NFIB, RPS14, KLF10, DNAJA1, RPS8, FMO2, CALM1, ID3, ADIRF, GABARAPL2, RSRP1, DCN, TDO2, RPL24, NFIL3, CH25H, TMEM59, FUS, PLXDC2, H1-10, ANGPT1, LSAMP, ITGA8, GPC3, RPL15, GYPC, MOXD1, ITM2B, CCN1, RPL19, NOP53, SCN7A, MFAP4, JUN, HMGN3, EDF1, SCGB1A1, RPL28, CD9, TPM2, SARAF, HES1, GADD45B, AMD1, SH3PXD2A, MT-ND5, CDC42EP5, NACA, RPL9, PALLD, DEPP1, RGS3, BTF3, MMP23B, SLC25A6, SSPN, FXYD1, NFIC, RARRES2, FTL, SERTAD1, NPM1, DST, COXFA4, PPP1R15A, QSOX1, COMP, CSRP1, EIF1, CIRBP, RPS23, IGFBP7, S100A10, MGP, NPNT, CDC42, RPSA, MZT2B, LIMCH1, RPS27, EIF4A2, AHNAK, CDKN1C, DNAJB1, TACC1, GPX4, MT-ND3, NEXN, ZFP36L1, MT-CO2, UQCRB, MXRA8, EIF5, TMA7, MMP2, CCN2, MYH10, RPL8, SFRP2, RPS6, SEPTIN7, COL16A1, NHERF2, COL1A2, UQCR10, PMP22, PTMS, HNRNPA2B1, JUND, KLF2, MAMDC2, MEOX2, LTBP2, EEF1A1, LBH, CFD, MDK, LTBP3, COL3A1, SPINT2, RPL11, ARL6IP4, SPTBN1, COL1A1, CES1, RPL26, COL6A1, RPL37, FN1, S100A13, PLAC9, CLEC11A, IGFBP4, PTGER1, SAMD11, PFDN5, COMMD6, FBLN1, FTH1, HSP90AA1, JUNB, CKB, PNISR, RPS16, THY1, PPIB, INTS6, RPS3, ATF4, WNT2, RPS24, H2AZ1, PDLIM2, FAM133B, ARID4B, CCDC102B, EEF2, EGR1, SCGB3A1, RPL32, COL8A1, CEBPB, CNN3, LMO4, RPS26, ID2, WSB1, PLS3, GUK1, RPS19, SFTPA1, PRNP, EDNRA, ATP5MG, RPL34, OST4, RPL23, ISCU, CCNI, DYNLL1, FAU, MT-ND4, FKBP10, FRMD4B, TCF4, HLA-A, RPL12, PLPP1, RPL41, TMOD3, ELN, ZFP36, RPS20, ACTB, BTG1, MYLK, DSTN, ATP5F1D, BRI3, LTBP4, EFEMP2, CDH11, TOMM7, HLA-E, ELOB, PDLIM1, IER5, COL6A2, SLC38A2, MAP2K2, C11orf96, ATF3, TNC, SERF2, RPL36, NBL1, SNAI2, SPON2, SOX4, DNAJB4, RPL10, MT-CO1, PPDPF, GNAS, CHCHD2, RPS3A, TMEM98, YWHAQ, PRDX2, RPL3, PDE5A, H3-3B, COX7C, PLPP3, COL5A2, EVA1B, BAG2, PURA, RPLP1, SEC62, SFTPA2, MAFB, ANXA2, RPL37A, GADD45A, CD81, RPS12, BNIP3L, VAMP2, RRBP1, VDAC2, RPL27, RND3, GAS6, RPS28, CALD1, RPL35, NR2F1, RPL7A, RPS13, TPM1, NUDT4, SFTPC, NAP1L1, RPL18A, IL6, PTGER4, DPYSL2, ARGLU1, TGM2, NFKBIA, MARCKS, RPL14, CITED2, GPX3, POSTN, HMGB1, EMILIN1, ATP5IF1, LRP1, SOD3, TCEAL4, GULP1, KCTD12, RPL22, PPP1R14B, RPL38, ZNF106, RPS9, TMSB4X, COL5A1, PEBP1, RPS4Y1, RPL5, IER2, INMT, TCF21, ARL6IP5, KLF6, S100A4, HNRNPA0, RPS15A, TLE4, UBA52, RPL10A, CAVIN3, GEM, KANK2, ACTA2, ENAH, COX8A, RAB13, PARK7, ID4, MDFI, A2M, ACTG1, AHR, DDAH2, DDX5, SEPTIN11, MTDH, ITGB1, CAV1, HSPA1A, ZFP36L2, GNAI2, SRP14, EIF3E, RPS11, VKORC1, HMGN1, COX6B1, SSR2, BGN, MT-ND2, GSTP1, H3-3A, PIEZO2, SOCS1, MXD4, HSP90AB1, SRSF3, LIMA1, FLNA, FKBP8, HMGN2, RRAS, CAPZB, APOE, SELENOP, PLEKHH2, IER5L, OGN, HGF, RPS18, MSRB2, ZYX, AOC3, FGFR4, PABPC1, MT-CO3, ALDH1A1, RPLP2, CCNL1, SLC25A3, NPC2, CAVIN1, TUBA1A, MT-ATP6, COLEC12, G0S2, RPS2, RRAD, SELENOW, RACK1, UACA, SET, RPS25, APLP2, SOCS3, COX4I1, OAZ1, TPT1, TRIR, NFIX, SCGB3A2, CFL1, KDELR1, NDFIP1, RPL23A, RPL29, VIM, ALDH2, BASP1, SPARC, PPP1R10, FHL1, TBX2, SUMO2, PNRC1, NUPR1, RPL13, PLTP, ROBO2, MT-CYB, RPS21, MACF1, PPP1R14A, RPL6, RPS29, RPS27A, IER3, TLE5, PBX1, ATP5F1E, RPS15, MYL6, RPL4, MAGED2, ATP5MC2

Column: jci-134-174598-s224.xlsx-A_Fibroblasts_All_DE-Down-Regulated_Genes_in_All_Fibroblasts_Control_Biopsies_vs_Explants
Genes (54): SULF1, MT2A, IGFBP3, F2R, MFAP5, APOD, SERPINE1, ACSL4, UAP1, LEPR, HMGA1, NR1D1, GABARAP, IFITM1, CTSL, GFPT2, MT1A, CXCL8, CCL19, SFRP4, CRIP1, MT1M, MMP11, FKBP5, INHBA, EEF1G, MEDAG, C3, TWIST2, FOSL1, RARRES1, MT1X, NME2, ATP6V0C, CXCL14, TIMP1, UGDH, PAPPA, TM4SF1, PDK4, PLA2G2A, CXCL3, MT-ATP8, CYP1B1, PENK, PTX3, ZBTB16, TSC22D3, RGS5, HAS1, IGF2, HMOX1, SPHK1, ERRFI1

Column: jci-134-174598-s224.xlsx-B_Fibroblasts_All_IPA-IPA_Upstream_Z-score_2_Explant_vs_Donor_All_Fibroblasts
Genes (582): TNF, PGR, IL33, AGTR1, PRMT1, MYO6, SEMA7A, CD38, MRPL14, TERT, SPIB, NUPR1, SIM1, GNA13, TFEB, IKBKG, KPNA2, SNAI1, HECTD2, IL7, PF4, CCL3, RELB, TOP1MT, EPAS1, IL13, CGAS, APOC1, FOXC1, OSM, SYVN1, CD274, FOXC2, HGF, RGS4, MMP9, TRADD, ZC3H11A, SAMSN1, TYK2, ELAVL1, BRCA1, GPR151, PRKCE, CREBBP, DOCK8, TWNK, TBK1, SMC1B, PKNOX1, CSF2RB, IL6, TIRAP, AREG, IL21, TRH, ELL2, YBX1, H2AX, NFKBIA, HBEGF, NCR2, CCN1, KDM4B, IL33R, PRRX1, PRKCA, IFNAR2, IFNE, ZEB2, NFATC2, REL, CD2, PREX1, TRAF2, ROCK2, EDNRA, PTHLH, ROCK1, TWIST1, SP1, IRF3, GNAS, JUN, RRAS2, MYD88, PPP1R1B, MAP3K1, ZBTB17, KAT5, ECM1, STAT1, PTGIS, RIPK2, EDN1, GNAI3, RAD21L1, KITLG, THPO, CXCR4, C5, JAG1, CEBPB, GLI3, FGF3, BMX, STK11, FAM117B, PDGFRA, GDNF, ITGA11, METTL3, TGFB1, EGF, CDK9, STAT3, HNRNPAB, CAMP, KDM8, CXCL3, NRG1, PALMD, NSUN6, POU5F1, TNFSF12, TEAD1, CACNA1C, THEM6, SPP1, HMGB1, OSCAR, F2R, CD24, NCF1, ITGAV, CHIT1, NR5A2, NAMPT, PCDH11Y, CD247, GPX8, IL27, MEF2D, F3, KMT2A, MAPK8, PCYT1A, GFM2, CSF2, CCBE1, CAB39L, TMPO, RYR1, ITGA9, NOD2, ITGB6, MAPKAPK2, CD28, BMP10, PRKCZ, TRIM2, IL15, IL1R1, GABARAPL2, IFNGR1, HOXD3, NTRK1, DRD2, LGALS3, GABARAPL1, TLR4, INSR, QKI, MYO1B, SELPLG, TRAF6, ETS2, TFE3, XBP1, NFE2L2, TLR7, GAST, ROR1, SIGLEC8, MAP2K1, FGF2, CREB1, GRP, RNF138, CHD1, MYCL, PTH, PDGFC, RPTOR, USP1, IRF9, FSTL1, TLR9, RETN, LCK, CYBA, ETV1, RAF1, WNT7A, ESR2, PRKCD, ELK4, BTK, MESP2, DDX5, TEAD4, IGFBP5, NRF1, ERG, SOX4, ATF2, POMC, ELF4, TGM2, ACTN4, RAB27A, MYCBP, PAF1, MAP3K12, DAP3, SH3BP2, RAB4A, PRKD1, EPHA2, TGFA, LEP, DLX1, MST1R, MRTFA, ACLY, VGLL3, PAK1, TLR3, TNFSF15, IL5, POU2F2, CNTF, CDCP1, RELA, F13B, SRF, IFNL1, IL11RA, KLF6, STX18, RAC1, NEUROG3, CD14, BSG, DCLK1, MYH9, IL17A, PLG, MAP2K6, FLT1, F2, NTRK2, NFAT5, TRIB1, ELOVL3, TAC1, EBI3, SERPINH1, METTL4, MDK, APP, NFYA, NR1I3, ALOX5, ZAP70, BRD4, IL3, IL18, MAP2K4, ICAM1, USF1, ST6GAL1, MTOR, PTK2, HMGXB4, MKNK1, BMP2, PFKFB3, PLAUR, NEUROD1, NLRC5, CD40LG, CTSB, TNFSF13B, BRD7, SLC2A3, LTA, SPARC, HTT, GSN, PGF, MRPL12, MEIS2, PIN1, SDCBP, SOX7, NFATC1, TICAM1, EP300, SP3, FN1, FGF10, GAB2, RETNLB, THBS4, TP53, TNFSF14, IFNAR1, IL36G, PLA2R1, RABGEF1, SMARCB1, AKT1, MED1, ZEB1, NFIC, CCR5, IL1A, SORL1, PPOX, CPXM1, STAT2, C5AR1, SPZ1, CSF1R, KAT2A, USP28, ILK, BID, MLXIPL, TRAF3IP2, NCOA2, CTR9, VEGFA, ADORA3, PEX5, HIF1A, SPHK1, BRD2, IFNG, RAB1B, MMP1, USF2, JUNB, ZBTB7B, CCR2, PDGFB, UBE2E2, LGR4, LIF, UGDH, STING1, PTPN3, BMPR2, SLC25A5, S100A8, ARNT2, CASR, CAMK4, IRF7, RET, NOTCH2, MAPK9, KAT2B, AGT, EGFR, YARS2, GNA12, TXN, ETS1, KCNJ2, CTSK, IKBKB, PLEKHH2, HRG, ALOX15, C1QTNF1, AVP, BAX, PPM1A, TREM1, CXCL8, CSF1, MAPK3, IL20, LGALS1, IPMK, CCN2, S100A9, MET, TNFSF11, ESRRG, PARPBP, SASH1, EIF2AK3, CRTC3, STAT4, GPAT4, NQO1, GNRH1, PLAU, CXCL12, OTUD1, C3AR1, SKP2, IL17RA, MYC, CCR1, GNAQ, PPARGC1B, GPNMB, HOXB7, IGF2BP1, ADAM17, FCGR2A, LIPG, RIGI, PTCD1, SMAD2, JAK2, S1PR2, ERN1, PPRC1, AHSG, EIF4E, FGF7, LGALS8, BMP4, LOXL1, ZC4H2, CD36, SRC, FOXM1, CCN4, EPHB1, FZD4, IFNA2, MAP2K3, TAFAZZIN, TWIST2, EGR1, ERBB2, TYROBP, SMARCD3, P2RX4, SLC15A4, CCL5, EPHB4, KLF4, HIRA, CEBPD, VDR, SELP, KCNJ10, PDX1, ELK1, MELK, PIK3R1, MYB, HMG20A, SMARCA4, CX3CR1, INHBA, FGFR1, TCF7L2, IGF1R, NPM1, PPBP, LDLR, NGF, STAT5B, MALSU1, HSP90B1, GPI, ESR1, ATM, S1PR3, RNF181, IFI16, IL2, SLC22A5, ALB, ATP8A2, CD3E, ATF6, IL32, PRKCB, CENPN, ANGPT2, EIF2AK2, ECSIT, NFE2L1, ARID1A, SUCNR1, GPER1, NOX4, CARM1, IGF1, TGFB2, RBCK1, SENP1, GABARAP, C3, PPP1R13L, MAVS, DBN1, FOXO1, HSF2, USP7, CTNNB1, IL6R, ATF4, BHLHE40, MAPK11, ARNT, NSUN3, YAP1, NPY, HSPG2, PRL, MAPK14, LRRFIP2, MRTFB, MSX2, FOXL2, CTSG, GDF2, APOC3, FOS, STAG3, LTB4R, ESRRA, MAP3K14, NOTCH3, SMAD3, C1QBP, CHUK, GATA6, CAV1, HDAC6, NFKB1, PPID, IKBKE, PTPRE, GFER, IL1B, ALKBH7, DDX3X, PADI2, ADORA2B, CD44, WNT1, EPO, BRAF, HSPB8, ETV4, PHGDH, NONO, IL4, FEV, MESP1, CIRBP, TGFB3, PIWIL4, ERBB3, IFIH1, SMAD4, SREBF1, ITGB3, IRF1, CD40, APEX1

Column: jci-134-174598-s224.xlsx-B_Fibroblasts_All_IPA-IPA_Upstream_Z-score_2_Control_Biopsy_vs_Donor_All_Fibroblasts
Genes (704): CIRBP, TYK2, NTRK2, BLACAT1, THPO, CHRM1, ATF2, FN1, STAT6, GAB2, MYCN, GNA13, H2AX, CCL2, CD24, CEBPB, CD247, RPS6KA3, LGR4, LLGL2, NEDD9, PDGFC, ADORA2B, LCK, SOX4, JUN, UBE2E2, COL1A1, LEP, PHGDH, CUEDC2, NFATC2, ZMIZ2, IFNGR1, PHIP, ITGAV, AR, MST1R, KDM4B, APOC1, ZNF507, EPHB1, PDGFRA, SMAD2, IL17A, BRCA1, INHBA, NFATC4, TRADD, CYBA, SP1, IL31, OSM, PTAFR, KDM8, IL11RA, LGALS8, SMARCA4, DDR2, CHUK, MMP1, GPR151, MAPK8, RIPK2, F3, CREBBP, CCDC12, NRDE2, CCN2, MFAP4, ATP6V1C2, MEF2D, MKNK1, MEMO1, NOTCH1, ETS1, PLA2R1, NTRK1, MAPK11, USP7, BRAF, BMPR2, YARS2, FGFR1, PPP1R13L, METTL4, ELL2, BSG, NGF, HAS2, HSP90B1, AHR, JAK2, PLG, GATA1, SMYD1, MUC1, FGF7, EGF, IL3, EBI3, MAPKAPK2, OMA1, PTK2, JAK1, SMAD3, EIF4G1, ZC3H11A, ARHGAP21, TGM2, TREM1, MAPK13, GATA4, CREM, PFDN5, MAP3K3, MEIS1, IPMK, NKX2-5, BHLHE40, ST6GAL1, USP36, SPHK1, YTHDF1, CSF1, NFKBIB, MET, CNR1, SRF, FLT1, RPTOR, BMP2, PRMT1, CENPN, NFIC, GLI3, STAT3, RUNX2, MCU, EDN1, MAPKAP1, CAB39L, MAP2K6, ELK4, CXCL8, MAOA, SOX7, ATF6, S1PR2, CRP, EPAS1, TRAF3IP2, CSF2, EIF2AK3, LOXL3, SLC15A4, MYC, ECM1, APOC3, S1PR4, NSUN6, S100A9, IFIH1, PIK3R1, FLI1, UCP1, ADAM17, THEM6, DBN1, MAPK9, F2, KAT2B, APBB1, KITLG, GPAT4, NFYA, PGRMC2, GNRH1, STK11, SYVN1, DDX3X, AKT1, FGF10, EP300, TWIST2, SMC1B, ELK1, THRB, HSPD1, STAT5B, HDGF, PTH, A2M, CTF1, MYOD1, NELFA, HCAR1, PEX5, GNA12, MRTFB, NCOA2, CEBPA, IL4, TBK1, P2RX4, IRF2, SOAT1, GRP, CCBE1, YBX1, PNO1, PLAT, NOTCH2, C3AR1, STING1, VEGFA, PTHLH, CCR2, HOXD3, RET, NFATC1, NOX4, TP53, TTYH3, KCNJ2, NPY, SULF2, SMPD3, VBP1, BMX, HBEGF, PPP1R1B, NRG1, LIN28A, MFAP5, MYBL2, PLAG1, GLIS1, ST6GALNAC1, NFE2L1, RNF138, PTGER3, S100A8, TWIST1, AKR1B10, PPARG, SKIL, USF1, CYP19A1, SOX11, EIF4E, FGFR2, MAPK7, FOXF1, TRIM2, STAT1, GNAQ, GPR174, PRKCA, MYB, MAPK14, RAPGEF1, TIMP1, TMPO, IGFBP2, IL1R1, EDNRA, KLF4, PLA2G5, IGF1R, SUPT16H, IFNB1, BDNF, NAMPT, PTGS1, MRTFA, E2F1, GNAS, IRF5, SUCNR1, PLCB1, IL5, LOX, ATXN3, EPO, IL11, LMX1B, EIF2AK2, FZD4, GAB1, PF4, SAMSN1, CSF2RB, HOXA3, LEF1, TP73, CD36, SDCBP, CHD1, SEMA7A, SCUBE3, TKT, PFKFB3, TNF, ZFHX3, ATP8A2, PTP4A3, IKBKG, PLEKHH2, PIN1, F2R, TEAD4, THBS4, MEIS2, EPHB4, ACTN4, PAF1, MEF2C, CNOT12, CACNA1C, GABARAPL1, DCLK1, ERG, IL13, IFNAR1, CASR, PCDH11Y, SMARCD3, NSUN2, IFNL1, LIF, PLCE1, TCF3, DDX5, ACVR1C, PBX3, ITGB3, EREG, MED15, MDK, RUVBL1, WNT3A, TFE3, PFDN6, IL15, MALSU1, NOD2, PRKCD, NFE2L2, SRSF1, TGFBR1, QKI, CREB3L2, XBP1, AIF1, STAG3, MYCBP, PFDN2, PIWIL4, GAST, CXCL12, MRPL14, LGALS1, SENP1, HMG20A, SPP1, DRD2, RELA, USP28, PDK1, POU5F1, P2RY2, NCOA3, REL, TNFRSF1A, SP3, IL6, TRPV4, HMGA1, CARM1, TERT, ZIC5, CD38, F2RL1, CNTNAP4, ATP2A1, MAP2K1, DLX1, CXCR4, FSHR, PKNOX2, EPHA2, PARP9, PTPRJ, IL1B, INSR, CAPNS1, CD40LG, CEBPD, PRL, ESR2, ICAM1, PDGFA, S1PR3, ELAVL1, NFKBIA, EGR1, CCL5, RNF181, CTSB, RRAS2, MELK, ADORA2A, ADAM21, C5, ARID3A, CKS2, PPID, ERBB2, ROR2, RAB27A, VGLL3, BMP6, ESRRA, LMX1A, LRRFIP2, NFKB1, DENR, PALMD, ARNT, PRKCB, CDK9, TAFAZZIN, ZAP70, NPM1, NSUN3, CD40, PADI2, IFNA2, LIN28B, JUNB, BAG1, CD5, EGFR, MYCL, HMGB1, MYO1B, SASH1, MAP3K14, F7, FOXM1, FOXL2, TGFA, METTL3, PRKCZ, GATA6, PPBP, NONO, RAD21L1, IL6R, FBXO32, TNFSF14, GPER1, CHKB, MUC3A, LCN2, RLIM, HNF4A, FOXC1, GDNF, VDR, MAP2K4, MLXIPL, PPARGC1B, EIF3M, TLN1, PPARD, KAT2A, RASGRF1, HRG, BRD2, GABARAP, SMARCB1, ATF4, RYR1, FOS, HECTD2, SREBF1, APEX1, KNG1, RIGI, MED1, ALOX5, TFEB, CSF2RA, RNASEH1, SPARC, SERPINH1, RND3, NPSR1, TLR4, DDIT3, CPXM1, SPIB, CSNK2A1, KLF6, ROCK1, IRF1, TCOF1, PAX7, TGFB1, TEAD3, DAP3, IFNG, HGF, SMAD4, CTSK, BTK, MYD88, FAM117B, ZC4H2, TNFSF11, HIF1A, CCAR2, MAPK10, BRD7, CD28, MASTL, POSTN, TCIM, GABARAPL2, ITGB5, MESP1, IL32, STAT2, PPIA, TFPI2, USP29, FOXO1, PTGIS, KAT5, IL27, MAP3K1, PRKACA, ITGA9, ZEB1, ECSIT, GDF2, AREG, IL10RA, RPS6KA5, CAV1, SRC, PSMD10, RETNLB, ARID1A, ESR1, GSN, GPX8, XIAP, ABL1, IL1A, BMP10, NFAT5, PDGFB, ERN1, ARNT2, CD44, TRIB1, IRF7, AGT, CREB1, WBP2, OTULIN, SLC22A5, TICAM1, IGF2, IRF3, ALKBH7, SHH, SPZ1, CCN1, RAF1, PITHD1, MTOR, TRAF6, KDM3A, NCAM1, NCF1, IL2, KMT2A, BMP7, STAT4, DDX4, USP1, STX18, PRKCE, ETV4, ALB, NLRC5, CCN4, RAB1B, FUBP1, RAC1, IKBKE, LOXL1, SLC2A3, FGFR3, TWNK, ITGA11, SORL1, GFM2, HMGXB4, PTPN3, BAX, PPM1A, MAP2K5, ELP1, IFI16, SERPINB3, PLA2G4A, GFER, FSTL1, TGFB2, ATM, CTNNB1, TGFB3, GPNMB, NSD2, TOP1MT, SIM1, DOCK8, EIF2S1, JAG1, ARHGAP5, THRA, PLAUR, HSF2, SOX9, CTSG, WNT1, ROR1, PDCD5, CNTF, BRD4, NOTCH3, ALOX15, HTT, HSPB8, STIM1, PKNOX1, ZBTB17, TCF7L2, ANGPT2, C5AR1, FOXO3, PITX2, LGALS3, GH1, PTGS2, IL24, DDB1, MAP2K3, RHOA, F10, RETN, OTUD1, FCGR2A, ILK, CYBB, NQO1, PTCD1, APP, PPARA, FGF2, IL33, MRPL12, DDX21, FURIN, ZBTB7B, IGF1, IKBKB, CCR9, TEAD2, KDM4D, SMAD1, SOX2, ARHGEF25, MYO6, TLR3, IGF2BP1, TEAD1, NFATC3, MAPT, YAP1, MAPK3, ITGB6, LIMS2, HDAC6, KCNJ11, SIGLEC8, PRRX1, NRF1, MECOM
